Gene lists read by software from the paper's tables and supplementary files (Rummagene). Names were converted to human gene symbols, whatever the organism studied; row order is not kept.

Genes (284): ABCB1, ABL1, ABR, ACOT7, ACTN2, ADAMTS3, ADARB2, ADGRB1, ADGRD1, ADPRHL1, AFF2, AGO2, AHRR, AK8, ANGPT1, ANK3, ARHGAP39, ARHGEF7, ARID3A, ARPP21, ARSA, ART1, B4GALNT3, BAHCC1, BANP, BRD3OS, BRSK2, BTNL9, C10orf120, C10orf90, C1QTNF8, C1orf159, CABLES1, CACNA1B, CACNA1C, CATSPERE, CBFA2T3, CCN4, CD3G, CD5, CDH20, CDH9, CDON, CEP170B, CEP72, CFAP61, CHLSN, CHRM2, CHRNA4, CLCN5, CLPB, CLPTM1L, CNIH4, CNTN4, CNTNAP3B, COL18A1, COL21A1, COL23A1, COL4A2, COQ8A, CROCC2, CRTAC1, CSMD1, CTDP1, CTNND2, CTU2, CXorf51A, DAPK1, DCLK1, DDX51, DENND1A, DGKD, DIP2C, DLEC1, DLGAP2, DNAH10, DNAH14, DOCK1, DOCK2, DOCK5, DSCAM, DUSP22, DYM, DYNC2I1, EDN3, ERICH1, ERMARD, ESRRB, ETFB, EXD3, F7, FAM120B, FAM227B, FBLN7, FBN1, FHOD3, FOXQ1, GALNT9, GATD1, GLRA2, GMDS, GPAT3, GPC5, GPR39, GRAMD4, GRID1, GRIN2A, GRTP1, GSE1, HDHD5, HHAT, HRH3, IL1RAPL1, INS-IGF2, IQCE, IRF4, ITIH5, ITPKB, JAKMIP3, KCNG2, KCNJ6, KCNMA1, KCNN2, KCNN3, KCNS3, KDM4B, KDM5A, KLHDC4, KNDC1, KPNA3, LINGO1, LMF1, LOC102725191, LOC105370092, LOC105378149, LOC105379585, LPCAT1, LRP8, LRRC27, LRRC56, LSS, MALRD1, MBOAT7, MGAT4C, MIMS1, MLPH, MRPS9, MTA1, MUC1, MYO16, MYRIP, NAP1L1, NCAPD3, NCAPG2, NEDD4L, NELFB, NFATC4, NKD2, NOC4L, NOP14, NOTCH1, NPBWR2, NTM, NTS, NUDT14, NUP210, OCM, OPCML, PANX2, PCBP3, PCCB, PDE4D, PHRF1, PIEZO1, PIGQ, PIK3C2G, PJA2, PLAAT3, PLCB4, PLCG2, PLCH2, PLEKHG4B, PLIN1, PLPP2, POLE, PRDM16, PRKAR1B, PROP1, PTPRM, PTPRN2, QDPR, QTGAL, RAB11FIP3, RAD21L1, RASA3, RB1, RBCK1, RBPJ, RBPMS, RERE, RGS12, RIMBP2, RIN3, RNF212, RP1, RPH3AL, RPS6KA2, RPTOR, SART1, SCML4, SDK1, SEC14L1, SERINC2, SERPINA2, SETBP1, SHH, SHTN1, SLC10A7, SLC12A7, SLC22A1, SLC2A10, SLC35F1, SLC35F3, SLC45A1, SLC6A3, SLC9A3, SMG1, SMG7, SMIM14, SMYD3, SNPH, SNRPN, SORL1, SPMAP2, SPON1, STAC, STK32C, STMN3, SWAP70, TAFA5, TBC1D22A, TCERG1L, TCF25, TCF3, TCN2, TECTA, TENM2, TFDP1, THAP4, THOC1, TLR3, TMEM132D, TMEM184B, TMEM87B, TMPRSS6, TRAPPC9, TRIP13, TRPM4, TSNARE1, TSPAN9, TTF1, U2AF2, UBR2, UCN3, UNC13B, UNC5A, UNCX, USP25, USP7, UST, VIPR2, VPS53, WDR7, XIRP2, ZBTB34, ZC3H12B, ZC3H3, ZDHHC11B, ZFAT, ZNF407, ZNF444, ZNF554, ZNF573, ZNF667
Column: supp_gr.275560.121_Supplemental_Table_S1.xlsx-Sheet1-Supplemental_Table_1_Genomic_coordinates_and_characteristics_of_all_467_VNTRs_studied
Caption: Supplemental Material

Paper: PMC8327921
